Paper: PMC7640977
Source: Rummagene, which extracts columns of genes from supplementary tables. Genes are given as human symbols even where the study used another organism, and not in the table's order.

Column: pr0c00581_si_002.xlsx-Rearrange-Unnamed_1
Genes (707): SCAMP2 GOLM1 TAGLN2 RPS8 CDK4 SUN2 ATP5F1B TCP1 TNNC2 BABAM1 RPS19 NSA2 MEMO1 VIM LGMN RPL3 RSL1D1 HSPA9 XPO5 TOMM40 PPP1CB PAK1IP1 ATP6V1A MCCC2 GNB1 PPM1B ILKAP CCT5 XAB2 FOXI3 PPIAL4A RAB1B RPL10A FANCI SPTBN2 TXNRD2 NDUFV1 TTC33 DRAP1 PRDX6 FBLN1 DDOST FBL NPM1 DARS1 RPS21 RPN1 RACK1 EIF1AY SRP68 CALM1 CCT3 PPP2R2A PBRM1 UTP15 HSD17B4 ENO1 PDHB FLNA RPL27A CAND1 HNRNPH1 SMC1A NUCLEOLIN RPL12 TBCA TPI1 RFC4 ANXA4 IDH3A STRAP ESD EZR HNRNPA0 RPL18A STIP1 VCAN PNPT1 CPE ST13 GPI DHX9 PAK2 CHD3 CALR FSTL1 NOP56 RPL24 HNRNPCL4 ANXA6 CIRBP NID2 TXNRD1 CHCHD10 EIF5 TKT CKB GANAB YWHAB NDUFS1 WDHD1 PLOD2 CLTC PSMB3 RBBP4 CRABP2 MYH9 PCBP1 XRCC5 H2AZ2 ETF1 AARS1 UPF1 SMCHD1 HSPA5 MAPRE1 COX5A CD99 H1-10 PA2G4 RPL11 PPIAL4F RPS3 PRDX1 WDR1 TUFM SCAMP3 RPL27 RPAP3 STT3A SND1 HAUS3 NRDC PPIH NONO UQCRC1 XPNPEP1 MRPL12 VTA1 PPP5C CPNE3 H4C1 RBM8A GNA11 SOD1 SMC3 CNBP UBC HDDC2 NID1 MTRF1L PFKL WDR4 CBLB TAB1 ACTG1 MCCC1 SNRPB2 ACTN4 TRAP1 PSMD6 MCM3 EEF1B2 EXOC5 MRI1 IPO7 RPLP0 TARS1 STK24 CZIB SETSIP PPAT PHF10 VDAC1 RPL13A ITGB1 RTN4 ACLY RALB POTEI PRKCSH NUP155 CRKL SDHA COPZ1 HNRNPC RPL34 FKBP15 SPTBN1 RPS2 ALB CA2 PSAT1 FHL1 RPS7 UCHL1 ERCC3 POLR2A RPL36 SAMM50 THBS2 PCMT1 AKR1B1 RPS24 RAB6C SYNCRIP TXN UBE2V1 PRDX3 DLG3 HNRNPK COPB1 SKIC8 RAP1B PACSIN2 OCIAD2 RPL23A LGALS1 PEBP1 PRPF19 HSPA1B NUP160 PPP2R2C CCT4 ATP5F1A HINT1 SF3B1 HSD17B10 COMMD8 CANX ADI1 ATP6V1H EIF3K CASP3 SRP9 UAP1 PPIB TUBB2A SYNE1 PTGFRN RPL23 TIMM23B COX6C HSP90B1 MAPK1 HSPD1 YWHAZ PSIP1 CPNE8 RAD21 TUBA1C TUBA1A PARP1 RPS4Y2 PPP2CB IQGAP1 LARS1 ELAVL1 HSP90AA1 PYGB CPT2 MAPK9 RPSA ANP32E LDHA TUBGCP2 RPS12 THOP1 SHMT2 MCM4 SRI GPD2 DSTN HNRNPA1L2 TUBB6 TLN1 ACAT1 FAM120B BET1 ACTBL2 RPS5 NUCB1 SAFB SF3B3 LTV1 PAK1 MACF1 SLC25A3 MRPL39 CACYBP PTBP1 SNRPD3 CALU ATP6V0D1 RPS4X IDI1 WDR5 RAC3 TBCB ENPEP CFL1 IGFBPL1 APEX1 SERPINH1 LDHB SLFN11 HNRNPH3 FEN1 MATR3 HSPE1 RPL7A RHOB COPS6 MCM6 PSMB6 UGGT1 ACTA1 TRIM28 PPA1 DDX3X RAC1 PGAM1 TMEM177 MIF USP15 TUBB8 PDCD5 CBX3 EPB41L2 PHPT1 RPS25 CLIC1 LRPPRC SLC25A5 TMED10 SERPINB6 RPA1 RPS3A DPYSL5 PRPF40A RPL32 PDIA3 LSM14A PSMA7 RPN2 DDX39A RPL13 RAB13 TOMM70 H2AC4 EXOSC4 UBA3 PSMA6 SNX9 SNX6 USP14 NNT DCLK1 HNRNPL H2BC12 PHGDH NARS1 TAF15 ANXA5 PALM2AKAP2 RAB11B MCM2 NDUFS2 RANBP1 MYH14 PGK1 PRDX2 DDX5 EFTUD2 NASP RO60 PCSK1N FAM219A DNAJB4 PITPNA CDK5RAP3 GOLGA2 XRCC6 TUBB TSPAN3 PSMD1 MRPL15 CAP1 SRSF8 DNPH1 ELP1 RPS29 EIF1AX FASN KIF5C MED17 SF3A3 HNRNPA3 UBA1 MSN MANF RAB15 IGSF8 QSOX1 RAB6A FN1 PREP DYNC1H1 LGALS3BP POTEF PKM RAB1A RIDA CYB5R3 SUMO2 DUT LMNB1 RPS11 ALDH5A1 RPL35 H3-4 FBN2 TM9SF2 ACTR2 GSR PRMT1 WDR36 FUS CLUH SFPQ PDCD6IP PAICS RCN2 COPB2 EIF5A ABHD10 EXOSC8 HNRNPR CSE1L RCC2 PLS3 SNRPD2 BZW1 RPS16 RAD23B ETFA UBAC1 RPL26L1 SH3GL1 PDE12 NAP1L4 TUBB3 MSH2 RPS13 PHB2 ACY1 PFAS PDIA6 HNRNPU GAPDH ATP2A2 HDAC2 VCP EIF4A3 AP3M2 HNRNPF PTGES3 HSPA8 PHB1 NAA15 MARCKS PPOX MCM7 XPO1 SRSF1 PABPC1 SNX17 EIF2S1 PTGR1 RAB14 CAPZA1 C1QBP MICOS13 NCAPD2 PRRC2C HEBP2 SLC25A4 EIF4A1 HSP90AB1 TUBGCP3 HNRNPM KPNB1 EIF2B1 AP3M1 HNRNPUL1 VDAC2 LSR SPTAN1 UBQLN4 DNM3 EEF1G TUBA1B PWP1 CD63 DYNC1I2 TLN2 PDIA4 UBE2M F11R RPS10 AGRN LAMB1 PSMC4 IST1 MYL12B RPS20 EIF3I RPL5 SEC63 RAB23 H2BC26 SNX3 IDH2 CARM1 ATP2A1 RPLP2 NUP107 MYH10 EMILIN2 TRA2B RPL9 EEF2 FKBP4 ENO3 ANP32B CAD DERA IDH1 PACSIN3 TNC ATIC PXDN GLO1 RDX PSMD11 NR3C1 PFKP CCT2 AHCY SRP19 ILF3 SF3A1 MTHFD1 CHMP5 UBE2K UROD EIF3G FTL EIF3L SNRPN COPA CCT7 HNRNPD MDC1 MYH3 CCT6A ADH5 EPRS1 RCN1 DNAJC13 RPL31 DLG1 RAB5C RPL17 PUM1 RBMXL1 UFL1 TBC1D10B SLC1A5 IGF2BP1 RUVBL1 ALDOA GNB2 ILF2 RPL7 RPS9 EHBP1 PSMA1 DDX17 PCNA POLE3 CAMK2D POTEJ KHSRP NAA25 HADHA LSM8 PKLR PSMD2 EIF3M HDGFL2 LAMP2 EWSR1 FSCN1 MDH1 MDH2 UBE2L3 CTPS1 ALYREF RHOG U2AF2 RARS1 RPL21 HMGN4 TUBA4A YWHAH PARK7 DHX15 MLLT11 GPSM1 ADK RBM4 HYOU1 CFL2 ACTA2 PSMC1 LSM14B IMMT CHMP1B H1-2 PMPCB ATP6V1B2 DAZAP1 PRDX5 H1-1 TUBA4B PRKDC SMN1 PSMD12 COX5B H2BC1 PSMA5 NAMPT CKAP4 TUBB4B HNRNPA2B1 PFKM DDX46 ARF5 LIG1 SSBP1 ATP1A1 ECPAS RPL15 RAN OXSR1 FLNB PSMB4 WDR77 ECHS1 CSDE1 PRKAR2A SSRP1 RPL19 RPS6 PTMA UMPS PDHA1 PDXDC1 CAPN2 PDCD4 IGF2R DDX27 GSTP1 DDB1 COL18A1 YWHAE POLR1C PABPC4 NACA H2AC12 SRSF5 PPP1CA MYO1C NOC2L RPL30 SMS CCT8 GNAS SKIC3 APBB1 EIF4G3 HSPA6 WTAP POTEE ACAA2 PFN1 P4HB PPIA VDAC3 RPL6 SLC7A5 NME2 PCBP3 HSPA1L IARS1 RPS26
